Paper: PMC7683955
Gene lists read by software from the paper's tables and supplementary files (Rummagene). Names were converted to human gene symbols, whatever the organism studied; row order is not kept.

Column: mmc9.csv--Cluster_8
Caption: Table S9Genes enriched at cluster 8 subjected to Drug Repositioning analysis
Genes (155): SLPI, C12orf57, PTRHD1, JAG2, NDUFB10, METTL26, SSNA1, KRT5, UBXN1, SURF1, RPS7, KRT10, RPL8, ADIRF, TST, NDUFA13, NDUFAB1, RPL13A, RPL21, RPS10, SIVA1, NOP53, EEF1D, RPL37, RPL19, CATSPERD, SF3B5, YIF1B, RPL35, RPS9, NRSN1, RPS15A, COX7B, SELENOS, MT1E, NDUFB6, RPS14, ARL3, RPL26, ZNF511, MRPS31, POLR2J, ATP5F1E, SSR4, CXXC5, SLC2A4RG, COX5B, RPS15, RPS2, SDC1, MALSU1, RPL32, SELENOH, RPS3A, RPS29, FIS1, LARP6, RPL13, TRPT1, SOX15, ATP5IF1, NDUFS6, EDF1, TXNL4A, DPY30, NHP2, SMDT1, EEF1G, FAU, AGPAT2, BLOC1S1, RPLP2, MPG, MIF, NDUFA2, S100A2, RPL17-C18orf32, DMAC1, NDUFA11, RPL34, TFF3, RPL3, RPS8, MRPL12, COXFA4, POLR2I, C1orf122, RPL27, CAVIN1, RPL27A, TSPO, EEF2, GADD45GIP1, RPL18, RPLP0, RPLP1, FAM229B, UBL5, LSM4, TBCB, RPS21, PSMA7, TMEM205, RPS19, LRRC75A, NDUFB7, ATP5ME, RPS18, RPS28, NENF, RPL26L1, GPX1, TMA7, OAZ1, COX4I1, RPL36, ANAPC11, DEAF1, RPS13, TRAPPC2L, TXNDC17, SEC61B, UQCR11, RPS27, RPL18A, KLF15, CHCHD1, RPL7, ATG4B, SULT2B1, NDUFB2, HSBP1L1, S100A6, PSMG3, AURKAIP1, MRPL14, TOMM7, SLC25A6, UQCRQ, POSTN, GUK1, COMMD6, NAA38, RPS12, CMC1, CHCHD2, RPL9, RPS5, CCDC51, SIL1, COMMD8, COMT, DYNLT2B, NTS, NT5DC2

Column: mmc3.csv--SARS_12_Up
Caption: Table S3Significant genes of SARS-CoV at each time point after meta-analysis
Genes (253): DNAI7, NLRP2, PCDHGA3, EGR2, PRR4, NFKBIZ, CCNL1, CEP295, CXCL2, CARD9, SGK1, NEK2, BAMBI, ZNF692, TNFRSF25, SLC23A3, CHRNA10, SPAG5, ATF1, SHROOM1, CAPN12, TRIM50, IFIT1, PIF1, KLF6, DAPK2, NAPSA, INSIG1, HDAC10, GOLGA8A, SPAG8, KLF4, ZNF428, GLYCTK, RAB24, KRT15, NUSAP1, ZDHHC11, ACIN1, PLAT, CDKN3, ID1, SYT12, ATG16L2, LASP1NB, MGAM, GSC, RBM4, PCF11, CXCL1, EPC1, SEMA6A, ZNF711, FAM110C, PGBD2, ANKRD13B, SLC5A1, GDPD1, PNPLA5, NRTN, NOXA1, FRMD4B, NADSYN1, MICALL2, CCDC137, SRSF5, VEPH1, WNT3, CHTF18, ACY1, NCAPD2, LRRC56, EGR1, PILRA, CENPA, TACC3, PBK, LENG1, FBXO38, HJURP, KIF22, TGM1, FADS2, GSDMB, RBFOX2, APBB3, NR4A1, OASL, CCL27, AVIL, PHYKPL, CELF6, DEPDC1, VTCN1, PPP1R12C, PAQR6, IGLL1, ANLN, C1orf162, ACSM3, CDK5RAP3, PYROXD2, PIK3R3, DNASE1L2, ZFP36, TTK, KNL1, FGFR3, CAPN14, SUCLG2, FXYD2, EBLN2, SEC31B, XAF1, SACK1D, ADRA2C, SLC33A2, GTSE1, SLC9A2, IFIT2, TNNI2, PRC1, NPNT, CCDC150, MYL6B, PMAIP1, SLC25A21, FOXM1, PTX3, TRPV6, TKT, PLEKHH3, ALOX5AP, CDC20, LIF, BST2, CCDC191, ENO3, KIF11, MYH3, KIF20A, KIFC2, TRIM21, SALL4, SLC25A27, BCL2L13, TRIM31, CXCL3, IFIT3, CYP1A1, CSRNP1, IER2, E4F1, SOSTDC1, COL11A2, CFP, GABRE, PADI1, PLK4, TRIM15, BUB1B, ZBP1, IL6, JUN, SHCBP1, CCDC12, MAP3K14, RARRES2, IRAK2, VAV3, BCL2L10, ZWILCH, PPP1R15A, ATP13A4, ATXN2, BUB1, RANBP17, FGD3, FOS, IFNE, CTSV, TOP3B, HSPA6, TPCN2, CATSPER2, C8G, BCL3, IL33, MFNG, MACF1, REC8, EDN1, DUSP6, CCNL2, NPR2, PABPC1L, PLK1, KCNJ15, PROC, EDAR, C19orf18, BICDL2, CCS, TMCO4, HR, GPR17, PLA2G4F, RECQL4, HES1, SHOX2, ZCCHC17, SPINK5, ENTREP1, GAS2L3, FOSB, CHST4, JUNB, RAD52, MIB2, ITGB1BP2, EME2, ERCC5, CA11, PAEP, CENPT, DUSP1, FLRT3, HOXA5, KRT17, AMT, VMO1, ADM, ISL1, TPX2, EGR4, BARX2, HHEX, RHOV, APOC4, KCTD6, RASD1, GPAA1, ESRP1, XKRX, IER3, KAT6A, L3MBTL1, HACL2, MMAB, TOB1, TGFBR3, WDR83, ASPM

Column: mmc3.csv--SARS_24_Up
Caption: Table S3Significant genes of SARS-CoV at each time point after meta-analysis
Genes (2091): MAST2, NPB, CASKIN1, BCL9L, CCL2, TNFSF12, FOXO1, CLK2, KLF5, NID1, EIF5A, ZNF786, SLC35E1, FBXL6, EREG, PPFIA3, SEC31B, MAP3K13, ANKRD33B, ASXL3, SEMA7A, CELF6, HSD3B7, ETV3, ZNF264, ZNF79, ICAM1, ETV7, TP53I11, ARK2C, IPPK, SLC17A9, LAMA5, IRAK2, ANO8, HMGCS1, TNFAIP3, IRF2BP2, AANAT, OR8D1, HNRNPA0, PURB, PTX3, TBL1Y, AXIN1, POGZ, THUMPD2, WFDC9, CDC42EP3, ANKRD13B, SLC22A12, NINJ2, PABPC1L, OASL, WEE1, USP20, SRSF6, EYA1, ADNP2, ANO3, TMEM184A, LHFPL4, BMP7, KCNH4, MAST4, FHL3, DAPK1, SERPINA9, CCL4, SCNN1A, FOXN2, AMBRA1, OAF, DDIT4, CCNL2, ACKR4, IFIT2, ZBED3, TRAF4, SLC1A3, ADCK5, ARG2, CNST, SZT2, NAIP, SDC2, OAS1, PRKD2, SERTAD2, IFNAR2, TLN1, TBC1D10A, RND1, IL2RB, VCAM1, TMEM37, LDOC1, CHD8, TKT, VAV2, RECQL5, TRIM22, COL11A2, NOTCH1, MYO10, PGLYRP4, PLVAP, KMT2B, IFI44, GLCCI1, RFPL1, WAC, MCCC2, KCNH3, ZNF217, IKZF3, ZNF628, CBR3, MT1X, ENO3, STAT2, PHAF1, SIDT1, PLEKHG2, EEF2, LMO4, ZNF441, TP63, RASD2, THRB, KCNJ5, PHRF1, CXCL10, CD3G, PPP1R15B, PLA2G2A, TRPV6, ADAMTS2, COPS2, SPPL3, EPN1, SP100, UBA7, ADAM32, TNS1, TAMALIN, PVR, GFOD1, SIPA1L2, KCTD6, CA11, FADD, ISG20, MTG2, GRB7, SP140, TFEB, SEMA6C, TLE3, IFITM1, ARID1A, REV3L, NNAT, SREBF2, CHD3, ANKFY1, PSMB8, EFNA1, NEXN, PNPLA2, PRKCH, CLUH, ZNF687, RNF152, ZNF408, ZNF503, KAT2A, IFI27, ZNF586, E2F6, C6orf58, SIAH2, PCP2, THEMIS2, PRR36, TSPAN18, PLEKHG3, MYH14, GNB3, TRPV2, AVPI1, MAMDC4, TMEM200A, FOXJ2, ESPN, RALGDS, ALOX5AP, U2AF1L4, ZNF239, ADAMTS9, NOS2, CHRM3, TXLNG, MSL2, CHCHD1, FANCE, CASP10, FAM222A, RHBDF1, ZDHHC14, FEM1B, OSER1, IRX5, TIPARP, CYP2D6, DHX36, PLPP3, BCL10, TBX1, TAS2R9, NDRG2, PURA, CCDC174, HNF4A, CTDNEP1, KHSRP, DOCK5, SEC14L2, TRIM15, JDP2, CPO, XBP1, LNX2, HTR1B, ZDHHC18, KLF16, CNN1, RNF167, ZNF195, STAB2, HMOX1, RABGAP1, BHLHE41, NLGN2, KMT5A, CDV3, ITSN2, TAF1L, FUT5, ENC1, ERCC4, ZFP36L2, ARPC4, MUC5AC, DAPK3, ZNF550, ATP13A4, KRTAP4-1, EP300, SDHA, IZUMO4, B3GNT5, HERPUD1, DHX37, BMPR1B, ZNF574, PILRA, SFSWAP, TGFB1, TRIM38, DRD3, GDF15, ZFY, SLC25A28, HIVEP2, CACTIN, SBF1, ZBTB48, TNFRSF9, BCAM, IRF3, FOXC1, TNS2, FUT1, RASGRP3, RAB40C, VPS54, CACNB4, MST1, PLEKHG5, PIP5K1A, CRY2, RGS2, GARIN1B, SLC35B2, C20orf144, LIPE, TMEM79, KLHL25, KLF6, TBX3, OTX1, ELK1, TRIM24, THBS1, DACT2, JAG1, ZNF608, ASIP, RPS15A, ELF1, NR2F1, PHF2, PER3, TMUB1, TDG, RHOB, TRIM31, KDM2B, ZNF689, ZNF410, ALDH3A1, GGA3, PDLIM2, MANEAL, FBLN1, GTF2B, HDAC9, IFIT5, PPDPF, PTBP2, NFKBIE, SLC9A9, BANP, FBXO32, SERTAD3, OPTN, ROM1, BAG1, SH2B3, ZBTB20, AFF4, MACF1, AGER, SFRP2, CXCR2, LRIF1, ZNF507, TGM1, DCLRE1C, MGAT1, ZNF853, RNPEPL1, GDF11, CYP3A5, RAD54L2, DNASE1L2, CNGB1, CA8, SLC25A33, DDIT4L, POM121, CCR8, EPHB3, WDR93, ZFP36L1, KCTD11, DUSP8, JMY, FMNL2, ITPRIPL2, HDAC7, RNF207, DAXX, RNF19B, TRMT1, HOXD13, ZC3H12A, C17orf67, EGR1, DST, WDR62, ADGRL3, INSM2, SCN4B, KLF10, ADARB1, EGR4, SULF1, CATSPER2, BCL6, ANO9, HUNK, STRIP1, FADS2, DENND1B, WIPF2, BTBD2, MED24, ZNF426, TMCO4, SIRT7, ZNF134, KLHL36, CXXC5, LONRF3, CREB3L3, MGAT3, PTPRG, ACRBP, ERRFI1, GPRC5B, CCNI, ZNF335, SYMPK, CCNT2, CUX2, JUND, PNLDC1, PRRC2A, CRTC3, VHL, ZNF77, JUNB, HCAR3, ZBTB7A, GRIK2, E2F4, AMMECR1L, CARHSP1, L3MBTL1, FHIP1B, CDKN2B, ANKRD22, ASS1, ZNF627, HLA-F, RPL35, TNIP1, XPO6, AHI1, C8orf58, KRT6B, LIFR, PARP10, IRF1, KMT2A, EME2, EXT1, DKKL1, CHRNA10, MAPKAPK2, DNAJA2, PHACTR4, RPS3A, HDAC10, COX7A1, FBXO24, TRAFD1, AEBP2, TGS1, OSM, MYLIP, SCAF1, SYNJ1, IER5L, SRSF11, GSPT2, GATA6, AACS, PLCG1, CRAMP1, CCL27, PCMTD2, TRIM56, USP22, INPPL1, UBE2L6, IL3RA, ANKRD37, RASD1, RUSC2, EFNA3, C1orf162, SOX21, HSH2D, SLC23A3, BACH2, CIART, ALOX12, CD55, ZNF219, MATN4, KIR3DL3, GTSE1, PPP2R5B, UBALD1, DUOX1, LZTR1, PHYKPL, ARID1B, WHAMM, DNAJC14, DAPP1, INHA, PRSS36, SNX29, CARD6, MACC1, ZNF552, FAP, TNFSF14, TNFRSF10D, GIGYF1, ZNF672, IBTK, BCL3, CRABP2, RIPK2, STYK1, OTOP2, SF1, CCNYL1, ARHGAP25, FBXO38, USP18, MNX1, F11, NAPSA, CREBBP, ZSCAN20, RPL7, KLHDC7B, EME1, KHK, TNFRSF18, RANBP9, AQP3, CLTCL1, PTGER4, WHR1, UNC13D, UBQLNL, RNF139, CAV3, MDM4, ZBP1, ZBTB17, NR5A2, ZNF787, TTLL4, CTNND2, SATB2, GNB2, EHBP1, ZNF202, ARVCF, STK38, PTP4A1, ARHGAP30, ZBTB35, PCF11, NR0B2, MB, PLK2, LDB3, IL6ST, SRCAP, CCL17, DRC3, KANSL2, PRICKLE1, NEIL1, CA1, SLC1A5, DUSP1, SCN2B, TCIRG1, POLR2H, DEDD2, AXIN2, SLC9A8, HIPK3, CD209, ACTA1, SQSTM1, ADRB2, SLC6A4, SRRM2, UGCG, ARRDC3, RNF208, SPEG, DDX60L, MEFV, KPNA5, ISL1, NLRC5, DNAH17, ZNF592, CYP3A4, CACNA1G, IL12A, ZAP70, RAB30, VWCE, MYOT, RCC2, PHOX2A, NMNAT3, SOX30, ETS2, MED9, CREBRF, IGLL1, DOCK6, HLA-DOB, C1orf159, ZNF524, PRRT2, RSF1, RPL21, GRHL3, PC, THBS3, SLC46A1, FOXD4, SETD2, BAZ2A, FGD6, PRMT2IP, PDE4A, SLC15A3, ZSWIM5, AKAP8, ZNF394, ZNF19, USP5, VCPKMT, ZNF274, SAMD9, ARHGEF10L, ARID5A, ATF7IP2, ZNF614, NR4A1, NR1D2, PWP2, SIRPB1, TGIF2, FOXK2, RBM6, KIF5B, KLC3, LYG1, CKM, KCNK5, COQ9, SCTR, AOC3, TPT1, MEGF10, CAPN3, DEFB4A, BDNF, ETV6, THSD7A, SKI, ZNF644, RELL2, ITPR3, KMT2E, NCOA6, MTA1, LIMD2, BARX1, ZBTB24, GAS1, CYP4F12, FBXW10B, TSPAN17, ZNF624, RHOV, FAM124A, PGGHG, FOXD3, MAMLD1, SLC14A2, CWC25, SP4, NFKB1, TNFSF13B, DNAAF11, PLPPR2, LDLR, RNPS1, MAP3K10, ECEL1, CBL, RAI1, GPC2, PLEKHO1, MICAL3, GADD45A, LGSN, SOCS1, PAK1, XAF1, CDR2, NOD1, TRA2B, KAT6A, ARHGEF19, CCL5, DDIT3, CLK3, PARP14, NRF1, SRF, REV1, PNPT1, MICALL2, BMAL2, F3, ADRA2C, MYH3, HEMK1, BMP2, PHLDB1, FUT4, ZNF211, ADCY9, TRIP11, AKAP17A, AMOTL1, SLC16A14, EDN2, PROM2, CCDC142, COL1A1, LCAT, FOS, ZFP36, DDX3X, IGHMBP2, PTPRU, HSF4, CLEC4A, ZNF280A, PLCD4, YBX1, MLLT6, AGO3, GRM8, NOCT, ALX1, ARL4D, RNF115, PLEKHH3, TADA2B, SLC8A2, IFI44L, B4GALT5, KRT7, SOWAHC, KSR1, CACNA1I, SPTBN4, LSP1, ZNF671, PLA2G4C, GTF2IRD1, ZNF280D, TYMP, KCNIP2, ZBTB10, EWSR1, ZNF768, FOSL1, TRIB1, SYNGAP1, ARID3A, NOXA1, TOB1, KIF27, RFPL2, GLIS3, NSUN2, UTP20, ARNT2, ZNF484, ACP5, MB21D2, WNT3, PNPLA5, LCA5L, TNFRSF10C, AMBN, IL2RG, SRSF5, BRD2, ATG16L2, UBXN1, ZFHX2, FAM110A, PXN, RPS24, EXOSC6, HES1, CHSY1, IGF2BP2, PRPF19, JADE2, ZNF827, MTMR3, MX2, CES4A, ITGB1BP2, ALS2CL, AKAP13, ATF3, SLC4A1, FES, IFIH1, CYP2B6, PTPRCAP, PPP1R3D, RARA, STAT1, ARL4A, SPATA2, CDC42SE2, PLK3, TMC6, BEST1, RAPH1, ZSCAN10, TMEM255B, AMT, DENND5A, MEGF8, CLIC2, SYT9, FZD5, PRRC2C, PTGES, REC8, CYP2A7, BCAR1, COL24A1, RSAD2, TDRD12, TNFRSF10A, SPTAN1, SPTBN5, AMOTL2, ABCA7, DNASE1L3, RBM3, LGALS9, GMEB2, IKBKE, NPIPA1, ST6GAL1, CREB5, GPR132, IFNL1, AP5B1, ZFHX4, ZNF710, NCKAP5L, LIPG, GRIN1, SPINT1, CYP2A6, NFKBIA, ZNF14, INPP5J, ST3GAL3, PLD2, GZMH, KHDRBS3, ZNF843, SLC13A2, ZNF16, TNFSF10, KRTAP11-1, FGFR1, RAB9A, HAO1, PIK3C2B, DLL1, NECTIN2, TRIM21, PIM3, AVL9, TNK1, CACNA1F, FIGN, ZNF442, CUL9, RANGAP1, C8orf76, LCN2, ARHGEF17, LTF, MX1, NEURL4, FGD4, C19orf18, TMEM198, SPATA31G1, TRIM47, ARHGEF16, SPRY2, SAMD10, HHIP, CCDC144A, CEBPD, GTPBP2, HOXB3, CHD9, LUC7L, NDUFS4, DPH7, HSP90AA1, CHD1, INSIG1, ARID2, REXO1, MIER1, LIMS3, GHRL, SLX4, SNIP1, SETD1A, JUN, FABP3, CPT1C, ERF, PPL, SLC4A5, TLN2, PITPNM2, ZNF646, BRD4, RIN1, C6orf62, TBC1D22B, PPP1R12C, CIC, TBX6, BBC3, ANKRD13D, MPP1, NRXN3, HSPA6, SPHK1, PTPN21, SETD5, NEDD9, ASXL1, SCAMP4, TNS3, DUSP6, PPP4R2, NFKBIL1, PAEP, LNX1, SOX4, EBP, MARK2, SESN2, PDE8A, NADK, PVRIG, KDM5C, DCPS, SAPCD2, ADM5, ZNF473, CLDN4, GPATCH3, TANK, EGR2, CPEB3, DUSP10, RUNX3, CD69, GAS2L3, DDX47, SH3BP4, TMEM259, AGAP3, NR4A2, IL32, MISO1, HRH1, MEIS1, MT1M, CDC42EP1, JMJD1C, OXTR, ESRP2, ZMYM2, SLC35G2, TSC22D2, ARF1, TM4SF1, KMT2C, TMEM63B, GPHA2, S100A14, GBP1, CD83, P2RX1, RGPD5, MCL1, KIF13A, HBEGF, TMEM174, TNFRSF21, SEMA6A, DEFB129, RBM5, VPS18, IFIT1, DUSP5, TJP1, RP9, TAF1, MAP4K1, MT2A, POLR3E, NECTIN4, MNMIP1, CNP, ITIH4, TNNT2, GPR156, SIK1, KMT5C, TMEM132A, ZC3H15, NPFF, ZNF571, CTH, SSTR2, KRTAP5-8, DCP1A, CXCL8, SPATA2L, B3GALNT2, ZNF543, MRC2, ANKRD12, PLSCR1, ITPKC, ASH1L, LASP1NB, KRABD3, ZNF436, AEN, ROBO4, TP53BP2, PPARGC1A, ID1, LMO2, ACHE, ZNF182, CHRNB3, RBM47, CPSF7, ADH1C, NR2F2, NACC1, CEP85L, FXR2, INHBA, VMP1, ARMC5, PNMA3, FIZ1, PRDM1, KRTAP8-1, SDF2L1, PTGS2, ZNF140, ITGAM, IFNL2, NBPF3, NPDC1, MIXL1, MFNG, CCR1, GOLGA3, STAG1, ALDH3A2, TNFRSF25, RGS16, RASA2, MVD, ZNF395, IL4R, CDK5RAP3, SLTM, RNF146, RAB3D, OAZ2, RAB24, DDX60, CEBPE, GSTT2, ING3, PRDM5, PAPPA, SYT8, GPATCH2, CTSD, SHISA5, RBAK, TMEM88, AMPD1, IL27, ST8SIA5, SCAMP5, RXRB, GCC2, TNF, RASEF, ANKRD18A, PARVG, USP21, ZNF169, LMBR1L, PAX5, SGSM2, EPHX1, F2, DHX58, SLC13A3, KRI1, ZNF764, KLHDC8B, LAMP5, SLC25A25, GCNT4, VDR, TCF20, CORO6, TRIML2, TVP23C, PLD6, MPEG1, YTHDF1, HELB, SOCS3, PPTC7, GFPT2, CMYA5, THRSP, HR, WFDC5, DLG5, SLC71A1, CD274, ARRDC2, TCEA3, GMEB1, PRR14, MDFI, CXCL2, POLR3A, TSC1, SLC30A1, AHR, GLI1, MAML1, NLRP2, FBXO42, DNAJA4, SGK1, YRDC, KANSL1, IP6K1, EP400, KLF11, RIMKLB, GGT6, ATXN2, CTC1, IER3, PPM1K, ZNF432, FBXO44, FAM193A, CH25H, NR4A3, FOXA3, SLC25A32, APBB3, WNT10A, MYO15B, OPALIN, SMCP, MT1G, DCUN1D3, HNRNPDL, DDR1, PTK7, CDH24, PHF20L1, GCN1, PHLDA1, CCDC59, MECOM, ARHGAP39, NCK1, MAPT, CSF1, FBXO40, MED26, ANAPC2, RCAN2, SPATA13, TESK1, ZNF692, NHSL3, PER1, PDZD8, TAF1C, CXCL11, C1S, DNAJB4, ADORA2B, TEP1, RGS17, ARL14, NDUFAF2, SEC24A, NBPF10, ZDHHC11, BAIAP2, NFKBIZ, ZNF800, MUS81, ZFAT, TMC7, FMOD, ESRRA, VN1R1, YTHDC2, PKP3, RIMS2, CLDN15, CSRNP1, ANKRD50, SLC25A2, LGALSL, PIPOX, NIPBL, RMND5B, NOC2L, PPRC1, NCOA5, USP12, DUSP4, N4BP1, AFAP1L1, ATXN7, CFB, SAMD4A, PHYHIP, NFAT5, R3HDM2, GEMIN7, TMED9, CD52, ITIH1, TIAM2, ACIN1, FSCN2, TSEN54, OSCAR, PLCH2, PITPNM1, GOLT1A, INO80, TTLL11, HPS5, MAP3K11, SSTR3, DNAJA1, LRIG2, SLCO2A1, UBE2R2, KLHL11, SLFN5, TUFT1, ZNF669, TCAP, SNAPC4, ZNF713, PHF8, ZBTB3, PPP1R10, PARP6, DCBLD2, ADCY4, SAFB, SIX5, CYP4F8, AR, CDHR5, SPATA20, PRR5, SLC4A11, DCN, BRIX1, FOSL2, PIM1, UBR1, PLIN5, HERC2, RNF39, TLE2, CHRNB2, NPFFR2, HERC5, ZNF639, NTF3, CD82, CFAP69, IFNB1, CCSER1, ITGB7, BCLAF1, FXYD7, SHROOM1, FUT6, TAP1, CYP3A7, IRF9, MC1R, ANKAR, ITGA7, PRSS2, CCR7, HAP1, BDKRB2, NMD3, ZNF609, ZBTB39, MORC3, TNFAIP2, SPG7, NT5C3A, KLK1, RPS5, NPLOC4, GNAO1, EHMT1, MAN2A2, KCNK3, KRT75, ABCA12, FNDC4, RPS9, MT1F, ERC1, MGA, MAP7D1, IFIT3, AKIRIN1, GLTP, CARD9, CXCL16, BRPF3, UTS2R, ZNF236, C21orf91, LYST, SOX15, SLC8A3, DHRS2, EIF2AK2, PDGFA, MAPK11, ZNF654, SLC9A1, SNAI1, TTPAL, ZNFX1, UTP6, KATNIP, PREX1, ZNF180, RERE, PDZD2, ZNF585B, PLIN4, FERMT2, RIGI, UBB, LIF, STX1A, ZDHHC8, ZNF696, KIFC2, RBCK1, ZFX, ZNF276, NPC1, ZNF652, PPY, GLI4, MYCBP2, BCL2L11, SLC2A4RG, DMRTA1, PM20D2, DDX5, CCL20, AVIL, UNK, CXCL9, PPP3CC, PLCXD1, BICDL2, HERC6, SOX9, ARSI, RNF213, ACSBG1, CPA3, C1QTNF3, ABL2, KLHL20, ACVR1C, PLEKHA4, BATF2, TNFRSF10B, UNC5B, ZFHX3, CDC42SE1, PLEKHM2, DLK2, DNAJB1, BBOF1, GOLGA8A, BAIAP2L2, STRC, GNB1L, MVB12B, RSPH6A, NGFR, KLF4, SULT4A1, ORM1, FILIP1L, HAPLN3, RPS2, EPS8L2, DTNBP1, CATSPER3, ZNF267, CD3E, PRX, PARP9, BCORL1, SLC35E4, TAC3, ZNF175, TSC22D3, EIF4B, L3MBTL2, ANKRD11, RBM39, HES4, EPC1, YBX2, SIM2, SACK1B, LRP5, FRMD5, NCR2, ZNF516, CWC22, RGR, ITPKA, CDK17, HMBOX1, RCE1, BST2, GTF2H1, RNF122, CNN2, RPS12, RPS10, PHC2, SCRIB, ZNF613, PIWIL4, CEBPG, NFIX, USP36, GPR153, IFITM3, SH2D4A, ARFGEF2, ZRSR2, ZNF549, SPRY4, FUS, COL7A1, RRAD, NR3C1, ARHGEF15, IL4I1, IL11, ZMYM5, ANGPT2, DRAXIN, USPL1, ELF2, ABCB6, ELF3, RGS1, RDH13, EDAR, FAM3A, ZNF620, BIRC3, ZNF502, TICAM1, NKX3-1, CCDC3, MYOF, PELI3, SLC5A2, BHLHE22, NCOA7, PLXNB2, GEMIN5, KRTAP1-3, ZNF292, TYW1, TLK2, RFX7, LSMEM1, PTCRA, EPHA4, BDKRB1, REL, UCP3, SPNS1, GBP4, XPO1, PPIL2, FGFBP2, MBD6, KMO, A4GALT, OLFM1, PIEZO2, PRSS1, KLF3, SEMA4C, FATE1, PADI1, GGT7, GBP6, PML, ZBTB22, CLASRP, PBX2, RNF217, SCAF4, PAN2, BRME1, PPP1R9B, NECTIN1, ZNF814, EVPLL, APOBEC3G, VEGFA, MICU3, OR3A3, TNFAIP1, EFEMP2, AP3D1, TOPORS, BAG3, YOD1, SYNPO, TRIB3, PCSK4, CCR3, PUS1, WDR6, APOL6, GPRASP1, SREK1, MED13L, FOXQ1, GFRA2, NYAP1, TUBGCP6, PLA2G6, MARK4, PPM1E, DIP2C, EEF1D, AHRR, EGR3, GBP5, AHCTF1, GPR162, SOCS7, VGLL2, RLF, ANP32B, GARIN4, TWIST1, RIMS1, RASSF9, TAS2R4, SCNN1B, MAFF, ZC3H4, RUNX1, ATXN7L2, JAK2, NAMPT, RPL26, KDM2A, NEFH, CNKSR3, FBXW7, CGN, FURIN, SH3TC1, CDKN2AIP, NRIP3, PGBD2, SDE2, EBF4, N4BP3, ZNF469, RAD52, ZNF75A, CSF3, C11orf24, IRF7, NXF3, PKP1, CUEDC1, SRRM3, ZNF34, AIM2, KAT6B, ARID3B, RAX, ROBO3, AHDC1, FAM90A1, FAM171A1, C16orf78, TIGD5, SLC6A19, HHIPL2, ROBO2, NUPR1, ENTREP1, GADD45B, ATXN2L, PPARGC1B, GLB1L, HDAC4, PMAIP1, SCAP, ZNF707, IKZF2, SUZ12, PPP1R13B, HCLS1, GPATCH2L, SAFB2, OAS2, NFKBID, ATAD3B, ZNF48, PVALB, CSF2, CCNL1, ALDOC, IL36R, IFI16, MFGE8, ZBTB43, CHD4, SCYL1, MT1E, MED18, IFRD1, DUSP9, PLAG1, PSMB9, STK36, DLK1, MOB3C, GLYCTK, SLC25A6, CSH2, PDZD7, ARL5B, NPR2, MINK1, DOK7, TRIM26, AGRN, EPSTI1, OAS3, SH3BP1, ZBTB47, EML4, TNR, FTSJ3, TMEM51, APOL2, PTOV1, SLC22A14, HSD11B2, CLCF1, GALR3, CDK10, USP35, IFITM2, SLC16A6, PDP1, RNF31, RRBP1, GABRE, SACK1E, RPS27A, YJU2B, KLF2, PAQR6, RBM25, CISH, PLA2G4F, SDHC, NCKAP5, LONP1, NOX1, ZNF324, ICAM4, LSAMP, ORAI1, WBP2, MPHOSPH10, ZSWIM3, USP44, HKDC1, S100A3, ZSWIM8, CYP1A2, RIPK4, LRRC4, DMPK, UIMC1, CX3CL1, FGF18, IDO1, GEM, GABBR1, BRICD5, ZNF513, NFIL3, ZNF579, KDM4A, ABCA6, SRP72, P3H4, PRKCD, FST, SRSF7, WDR82, MYC, VIPR1, DYRK1A, BRPF1, OVOL1, ADM, OTUD7A, SLC25A51, TRIM25, FEM1C, TMEM140, CAPN1, VLDLR, CD70, IL10RA, GRK2, TIAL1, ZCCHC14, GULP1, ARID4B, STEAP2, SPRY1, ZBTB2, USP42, PRICKLE3, NKD1, ZFPM1, ARL4C, PLAUR, STAT5B, EGLN2, RPL5, AASS, MOV10, CDKN1B, PTK6, TSHZ3, IRX4, KISS1, MAP3K8, TRIM11, OSBPL5, SAMD9L, FOSB, LTB, DGKD, GBF1, GPR17, KDM7A, AQP6, EDN1, TG, SEZ6, BOD1L2, SYDE1, ARX, ZCCHC2, DDN, FLRT3, GOLGA4, SCAF8, GPATCH1, GATA3, ZSCAN31, HVCN1, TMEM106A, EPHA2, PPP3R2, TFAP2A, PARP12, CDC42EP2, SNRK, GMPR, SPEN, ZBTB45, ZNRF3, ZNF214, MRI1, FAM78A, NXF1, SOBP, GRWD1, CPEB2, G6PD, NOS1, XKR8, PAX7, POU2AF1, MAFB, NOTCH3, COL12A1, BTBD18, DUSP2, RND3, MDGA1, MTF1, CDH9, SPMIP9, BCL2L14, MED13, NRG2, VPS9D1, PPM1J, TYROBP, ARHGAP35, EPHB4, LATS2, FOLR1, DUSP16, SLC6A17, SLC25A30, NXNL1, SETDB1, CLEC16A, EFNB2, RTP4, AGO2, HECTD4, RUBCN, TGFBRAP1, NKX6-3, SLC25A35, COL16A1, IFFO1, ZC3HAV1, SNX16, POM121L12, HS3ST1, PPP1R15A, HCFC1, CXCL1, URGCP, ASIC3, TSR2, TSC22D1, ISG15, FAAP20, IL6R, TCEA1, HCN3, IL1A, CEACAM19, CYP1B1, CXCL3, SHROOM3, ADAM19, TPRG1, HCN4, FAM89A, CYP1A1, ARID5B, NCOR2, CARD10, ANGPTL1, RILP, LMO1, IL6, AFDN, CCDC117, WSB1, RDH5, SPRED1, SHISA9, CREB1, FASN, FASTK, RPS6KA4, EGFR, NEURL3, EGFL7, MAP3K14, PABPC1, MYO1C, EML2, ABTB2, MIDN, MYRFL, STARD8, LAMP3, BRD3, PER2, SERPINB9, SLC27A4, TCL1A, OTUD7B, FGFR1OP2, ACTB, RPL9, LRIG3, MTOR, MOGAT2, TET2, GPA33, NR1H3, MAFG, CMTR1, FLT3LG, UVSSA, SBNO2, MT1H, KIAA1614, RHOT2, KRT5, GAA, RPTOR, TAF10, NAA60, TAF4, GFAP, MSL1, HSPH1, FAM43A, BCL11A, TNS4, SEMA6B, CHST10, EBLN2, GABARAPL1, DAB2IP, NNMT, PEG10, GON4L, NFXL1, RHO, B2M, CHD6, SMG1, TEPSIN, GNAS, BTG2, PLAGL2, MLXIPL, ZNF212, TNNI2, ILDR1, TJAP1, SMAD7, SOCS5, CYP2A13, CAMSAP3, ZNF821, STK40, ZNF329, IER2, ZFP2, SERTAD1, CYP21A2, RAB35, CRACR2B, PHF11, BHLHE40, CYBRD1, DNAH3, PARD6B, GNPDA1, IFI35, DGCR8, ULK3, RAX2, VSIG2, FRMD4B, RPRM, SENP3, TRAF2, SECTM1, ZNF598, RBBP6, TEX19, SERINC2, RELB, ATF1, ENOX1, LRFN3, STXBP2, AKAP8L, ZNF777, RNF148, USP43, ZSCAN29, HIRA, SAMHD1, HSPA1A, ZNF133, MXD1, FBXO10, ADAMTSL4, FBXO41, ADCY6, DOHH, CBX4, RASL10B, TLCD2, RND2, OXR1, TRAF1, KLK3, TAS2R14, TSPYL2, GPCPD1, SUN2, VAV3, ZMYND8, MAP3K9

Column: mmc3.csv--SARS_12_Down
Caption: Table S3Significant genes of SARS-CoV at each time point after meta-analysis
Genes (139): ASB16, OR52A1, NPY, ADAMDEC1, EPHA10, CLDN6, LIMK1, DDC, SMCR8, EXOC3L2, DCST2, LAIR1, GNG13, PTGIR, OR1E1, F10, CAMK1G, INPP5D, RPS6KA1, IL2RG, NPHS2, PHACTR3, ESF1, KYNU, OPN1SW, HMGN5, NCAPG, SPRYD7, TIAM1, C11orf42, CDC14A, EPB42, MMP19, RAB33B, BBIP1, ME1, RFTN1, CDK3, LBH, PRICKLE2, NRSN2, TMEM252, FURIN, EGFR, ABHD2, DUOX2, UMOD, HOXD9, CDCA7, LY6G6F, PLA2G2D, PRPS1L1, IL33R, SLC7A5, P2RX2, FOXN1, ANXA2, CYGB, OR5L2, INCENP, CNOT9, SLAMF7, CAPNS2, RELL1, CCR5, OR7A17, INHBE, TAGLN3, GML, KLB, GLYAT, ACTL7A, GDF5, ZIM2, PCOLCE2, CREB3L1, PLA2G4D, AKR1B10, OR4D2, GBP6, PPID, LACTB2, C18orf32, NCAN, PKIB, GALNT2, VPREB3, IRS1, GALC, SCEL, GHSR, ESCO2, DIO2, DEFA6, NUDT12, CXCL5, COTL1, CHERP, LYL1, SERP2, UGDH, MS4A15, KRTAP5-8, WDR93, KRTAP5-9, BEX1, PANX3, EMILIN3, C8A, MOGAT1, GCLC, CPSF2, DMRT1, CXCL8, ZSCAN1, VNN1, ANXA10, FABP5, SLC13A5, CTAGE1, ISLR2, WNT1, KCNK15, MTCL1, RP1L1, CABP5, ACTN3, LY96, SLC6A19, PSORS1C2, DSP, SPRR1A, NPY4R, LHX1, OR10H2, CETN2, FBXL14, TAF15, XK
